Paper: PMC2709589
Gene lists read by software from the paper's tables and supplementary files (Rummagene). Names were converted to human gene symbols, whatever the organism studied; row order is not kept.

Column: gkp413.nxml--GeneName
Caption: on specific classes, non-promoter associated or promoter associated as well as non-island regions. In **Table 1**  Short list of genes selected from Supplementary Table 4 with altered CpG islandsaMethylatedEPHA2HOXD11HOXD9PPM1GRAB6BMFI2IL17RBHHIPSFRP2CRMP1PKD2PCDHGA10HOXA2HOXA3EPDR1TAC1MTSS1TNFRSF10DCUGBP1NFYB*PCDH8ONECUT1CDH8PPP1R14AIL28A/BFOXA2PLCG1RTEL1PRR5SHOXDemethylatedBRDTRRM2BCL11ADUB3RHOGSULT1A1BECN1STRA13MAPK1
Genes (36): TAC1, HOXA2, BCL11A, RHOG, HOXA3, PCDHGA10, ONECUT1, BRDT, CRMP1, SULT1A1, PPM1G, HOXD9, PRR5, PPP1R14A, RAB6B, EPDR1, FOXA2, BECN1, EPHA2, CDH8, CELF1, HOXD11, SHOX, RRM2, USP17L2, IL17RB, RTEL1, NFYB, MTSS1, PKD2, MELTF, HHIP, PLCG1, MAPK1, SFRP2, TNFRSF10D

Column: gkp413_nar-02106-met-k-2008-File010.xls-names-Gene; gkp413_nar-02106-met-k-2008-File010.xls-Sheet1-Gene
Caption: [Supplementary Data]
Genes (7): HOXA2, TSPY1, WNT9A, SSBP3, DRD5, POU4F3, ACTG1

Column: gkp413_nar-02106-met-k-2008-File014.xls-worksheet_1-Unnamed_6
Caption: [Supplementary Data]
Genes (16): CARM1, PTPRT, TMEM230, DMRTA1, DND1, DLK2, PANX1, PCDHGB6, PPP1R3D, ABT1, IRF2, TP53TG3, TCERG1L, RPS21, OTOP1, ROBO2

Column: gkp413_nar-02106-met-k-2008-File013.xls-worksheet_1-Unnamed_6
Caption: [Supplementary Data]
Genes (138): EPHA2, EPDR1, PCDHGA10, MRPL35, XYLT2, TRHDE, RTN2, COX7B, HNRNPR, PPM1G, PYGO1, ALG2, SULT1A1, EPHA10, COX4I2, ZNF274, IL1RAPL2, BARHL2, MELTF, BDNF, ZNF560, NEUROD1, IFNL3, RRM2, HCN3, PCED1A, PRR5, C10orf53, IL17RB, FLRT2, IFNL2, KCNH4, SGSH, ZNF16, CIDEA, NUP58, PHOX2B, IL13, TNFRSF10D, CRHR2, DBNL, UTF1, DRD5, ONECUT1, BRDT, SOX14, NFYB, DBNDD2, CADPS, HOXD9, HOXA2, DLK1, DPM1, BCL11A, TAC1, CDH8, HBA1, CFAP44, GID8, PGAP4, GABRA4, RLIM, EDNRB, TBX20, PRAC1, PCDHGA3, SIGLEC12, BECN1, ZNF250, ADGRD2, ZNF696, PPP1R14A, COL14A1, PCDHB15, HOXD11, RGS20, HHIP, RTEL1, PKD2, CRMP1, FBXL15, HTR1B, OSR1, HOXA10, MCOLN2, RUSC1, USP17L2, MAPK1, CCS, PLEC, MTSS1, RAB6B, PCDHGA9, ARHGEF10, PCDHGA7, CELF1, GALR3, NXPH2, TOX, STAG3, RFX4, PDLIM7, PCDHGB2, DPP8, FEZ1, SLC35A2, RNF123, PAX3, GNAL, TNNI3, ASIC2, PLCG1, PDE9A, HTR5A, FOXA2, ABCB10, PAX9, MYADM, AP2A2, SHOX, EMC2, ANKRD34B, SFRP2, UBE2J2, MPZ, RHOG, PCDHGB4, PCDH8, PTCRA, FOXH1, VSX1, FAM153A, CYP26A1, HOXA3, TRIM67, SOX17, HBQ1, PCDHGA11

Column: gkp413_nar-02106-met-k-2008-File011.xls-Sheet1-gene
Caption: [Supplementary Data]
Genes (23): PIP5KL1, PKP1, RELN, EYA4, KCNV1, SOX14, LIN28A, PITX2, ELOVL4, HOXA5, ARHGEF4, EVC2, CNTNAP2, NRN1, PLEC, CYP2W1, SLC22A3, TP53BP2, TNFRSF18, ADGRB1, PENK, BNC1, ZNF415
